Gene lists read by software from the paper's tables and supplementary files (Rummagene). Names were converted to human gene symbols, whatever the organism studied; row order is not kept.

Genes (26): AR, ESR1, NOS2, DPP4, PRSS1, EGFR, PTGS2, NOS3, RELA, PPARG, MAPK1, BCL2, ADRB2, VEGFA, BAX, CCND1, JUN, NCOA2, AKT1, CDKN1A, TNF, TP53, IL6, GABRA1, CASP3, PTGS1
Column: dmso-15-943.nxml--Target
Caption: diabetic nephropathy, and PTGS1, AR, AKT1, NOS2, and PPARG were the secondary targets (see **Table 3**)  The Characteristic Parameters of the Target Network Node of the Main Active Ingredients of Yishen CapsulePTGS2PTGS1ARAKT1NOS2PPARGIL6BAXRELAPRSS1NCOA2TP53CASP3CDKN1ABCL2ESR1NOS3JUNTNFMAPK1EGFRCCND1VEGFAGABRA1ADRB2DPP4

Paper: PMC8976486
